Paper: PMC4676870 (part 1 of 3)
Gene lists read by software from the paper's tables and supplementary files (Rummagene). Names were converted to human gene symbols, whatever the organism studied; row order is not kept.

Column: 12864_2015_2259_MOESM5_ESM.xlsx-Additional_file_5-Unnamed_2
Genes (157): ELP2 CADM1 AKR7A2 USP9Y PCM1 SORBS1 HSD11B1 EIF1AY MAST4 GZMB NT5E DHX33 CYTH1 RNGTT STRN EBNA1BP2 LIMS1 ST7L LMBRD1 ADGRL4 KCNE3 PIR NEK6 LPIN1 C4BPA CHD5 CALM1 OCA2 UNK PPARGC1B TXLNG C1QA HOXD1 LAT2 STAC KMT2E RPS25 CLASP1 PPP6R3 LCLAT1 KDM6A IGF2 MICU3 MED13L PLEKHA8 TENT5C DDX3Y KIT PEX11A VAV2 ZNF211 TXNL4A LBR SYNJ2BP CCDC175 ATG7 ATP2B1 LCMT1 NSD1 CAMLG LAMC1 KATNAL1 ATIC AQP1 SLC4A7 CELA2A QNG1 IVD SRP19 OPTN FCGR2B ATP6V1C1 ASXL2 SLC16A8 ZRSR2 VDR TYW3 TJP2 MGST2 PRKRIP1 MFAP5 SNTB1 PRKACB EMC2 PIK3C3 TBC1D7 GATB RPS29 BAIAP2 XPO7 PSMB4 RNLS CIT ZIC1 DMXL1 RPL38 UTP18 WIPI1 HNRNPH3 CREB3 SERGEF NUDCD2 NUDT15 MPEG1 B3GAT2 MAT2B UBE2D4 RNF170 RPL14 SDCBP FBXW2 SLC39A9 SCARB2 ZNF655 SGMS1 NAA20 LGALS1 PRKN METTL8 ANXA8 RPL35 TTN CCDC125 EIF2S3 MRC1 GALNT1 ARPC2 GLE1 FNTB TMEM47 TCP11L2 RAB18 POLR1F TKFC MYBPH PIK3CG POLR2G QKI DPH5 MAP3K20 LMBR1 CPNE2 NLRC5 FN1 CDC14A PTPN3 MOB3C RBL2 CHM RAD1 NME6 USP9X KCNA5 HADHA CMYA5 CD163 INPP4A

Column: 12864_2015_2259_MOESM1_ESM.xlsx-Additional_file_1-Unnamed_1
Genes (1111): BCAT1 CHD5 VBP1 VAV2 SLC60A2 B4GALT3 SLC43A2 IFNGR2 ZNF250 AMZ2 CA3 EGFR TSPAN9 RAB11FIP5 ACTB PLAC8L1 TMEM143 EIF4G2 PPP6R3 ST3GAL4 ENPP1 NMT1 SYNGR1 SETD9 ACADSB YPEL5 FCGR2B RAB3IP FAM185A SNX6 BAIAP2 HSD17B4 SLCO2B1 POLR2G BABAM2 PRDX4 ATG7 PLEKHA3 CLP1 ARPC1B TMEM126B CERCAM ZNF398 LDLRAD2 BCAR1 NPR3 NT5E CCND2 DNAJA1 DMXL1 EPB41L1 SBNO1 DCUN1D2 SLC16A8 PSENEN SNX17 RGS10 DIAPH1 RAPGEF2 UBTD1 ADHFE1 TXNIP BACC1 ARPC2 KCNK13 CLN5 NANOS1 SLC9A6 ZBTB16 KIAA1143 SLC2A3 KTI12 ACP1 SMIM14 HBS1L KLF3 NCKAP1L CCAR1 USP30 RNF10 HNRNPUL2 FBXO3 PGM1 AKTIP QKI ZNF622 JPH3 LIMS1 NCF4 EXOC8 MSRA CPNE2 PDCD2 MINPP1 ZMIZ1 RAB32 PRKRA CAMLG GRK5 STT3A PPP3CA SUN2 CD2BP2 TRIM44 USP38 GLE1 ECI2 COX19 PPP2R5A DTD1 IGFBP1 NARF GPD1L E2F3 ARHGAP6 CCDC93 SIRT2 CDK5RAP1 PINX1 AMIGO2 CD86 TTC14 BNIP1 RNLS CCNG2 ACY1 LONRF3 CD68 WDFY1 IPMK ACSL4 VGLL2 MGP PMM1 SFXN4 RASGEF1B ANXA8 SUB1 BRK1 PRRC2B ZC3H3 NID1 LCMT1 ME1 NAA20 MAST4 LRRC17 DERL1 LRRC2 CALCOCO2 MRPL35 B2M FHIT CD34 BTBD16 CMYA5 SND1 DAB2IP GPATCH2L CD48 MAP2K7 FCER1G SRPK3 PSMB4 GOLIM4 RPL35 S100A11 MARVELD1 ICAM1 THBS4 ALDH5A1 FMO1 RPL15 ANTXR2 SYCP2 RAB3A OVOL1 FERRY3 BRAP ZNF148 NDUFC1 TMSB4X HERPUD1 COPG2 FAM174C SPAST FBXL2 CTSS RNF144B CYTH4 TAF1B BCAP31 DHRS7 SQOR EFHD1 IDE SH3BP5 CTBP2 ZNF275 MYOZ2 S100A6 ARHGEF10L TENT2 EFR3A SNAPC5 UBE2B FOXO3 CLSTN1 ST7L MRM2 BMP4 EIF2S3 CDK13 MCC EXOC4 HOMER2 RPS6KA1 ABLIM3 PIGY PLEKHA8 LSM6 SPART NUDCD2 ADPRHL1 PTPN3 SAMD4A DGKD PRDX6 EIF4ENIF1 SELENOP SPARCL1 PSMA4 RPS12 IVNS1ABP ORC4 FUNDC2 COL14A1 WDR36 CASKIN2 ZNF839 PCIF1 ADGRL2 HCST TNRC6B RNGTT NHLRC2 WTAP BTRC NAA50 CC2D1B RIPK2 CDIP1 NR3C1 ELF2 ABCC8 RFESD PADI2 SGK1 ZNF577 LAT2 ADAMTS8 TMBIM6 PTK2 SPPL2A ARRB2 ISCA2 TEX11 DNMT3A FPGT ALDH2 HSPD1 ECD ARL4C UBE3A GPD1 ARL6IP4 ZEB1 QNG1 KIF1B JMJD6 TACC2 HOXA4 TEX2 ZRSR2 CST3 GALNS PCYOX1 INPP4A SPATS2 CFAP68 FNTB MVB12B GNA12 LMO4 CPSF6 ZFX SGMS1 RAB10 BICC1 ARHGAP35 MIPEP DEPTOR SLTM NQO1 CHCHD3 THNSL2 NANS FAM13B TTC4 MAVS MYBPHL AKR7A2 IL13RA1 ZIC1 HSPA2 GLRX5 CCDC175 SLC13A4 SH3BGRL2 OLA1 FNTA GLIPR2 COXFA4 DNASE1L1 RPL9 CALCR RUFY3 CBR1 ZNF629 SESN1 ZNF382 PURG MACF1 YPEL2 PRKACB SERPINF1 RIC8A NISCH DUSP26 MRPL16 FBP2 TMSB10 OLFM1 CTSW PTEN AUH TGFB1 NCOR1 SCYL1 A1BG ITGB3 FBXW2 CLASP1 NSD1 GNPTAB CIT MPZL1 IGF2 MFF KRT10 ARL6IP5 TPM3 BOLA3 PSMC2 CADM1 AS3MT COIL TIGD4 PDK3 NDUFAF6 G3BP1 RAPH1 FADD PHF20L1 RASSF2 RABEP1 RAB2A LAPTM5 GUCY1A1 TMEM47 CCDC141 HSD11B1 FKBP4 LUC7L2 RMND5B MCPH1 THRA ETF1 BRD4 KLHDC2 IL18 CYRIA MAP4 LAMA2 UBAC2 ZNF189 COASY ANKRD42 BLCAP CPEB4 MAP1A TGM1 SDCBP PAPOLA MMAA TTC28 DPH5 KIF1C RALGAPA2 CCDC71L MAPRE3 CIBAR1 PRPS2 DNM1L ZNF212 MARCHF5 DISP1 MAK16 METTL8 STAC SDS MINDY3 ZNF541 ZNF45 TMEM201 PCK2 VSIG4 LMOD1 PARD3 DOK7 POLR3E CALM1 FGL2 BTAF1 CLIC2 SAR1B CNN2 TRIM24 GSTM5 CYBB RAD1 ITGA6 DNM2 IL17RC TRNT1 SNAPC1 MMAB DHX36 PRKAG3 ECHS1 RCOR1 IVD JOSD1 MCUB COL4A1 NECTIN3 SLC35B4 SLC35D2 ZXDC UBE2T RIOK1 MICU1 ERBB2 MRPL13 E2F6 MPC2 SEC24D EIF4EBP3 TRIM32 SERGEF ATL2 LY96 UTP18 CD302 PRKAB2 RGS5 SPINDOC MAGED2 DUS2 PLEKHO2 HSPE1 CD9 ASXL2 PPP2CB C5AR1 CDC5L ABI3BP EHHADH NABP1 KLF11 TGFBRAP1 HSF2 CREBBP LAMC1 MAT2B H2BC5 UNC50 MTHFR ARL8A AKAP12 SH3YL1 ANAPC13 UBE2G1 NTRK2 SLC25A27 MTARC2 FBXO28 SNTB1 TAX1BP1 PRKD1 MPND CDC16 ATP6V1C1 BRCC3 ZNF3 RXYLT1 FNDC1 PRKN HECA RFTN1 MPEG1 PSME4 WNK2 RNF170 C8orf76 SLC39A7 AAK1 RPL38 TUBA4A CCL25 PPARGC1B PPP1R3G CXCL2 ARL2BP POP4 WWP1 YPEL1 DBN1 TIMP2 ADCK5 ARK2N MYOF MED19 MICU3 RBM6 ATIC FAS DDX3Y THBS2 MARCKS MED13L EBNA1BP2 EIF2B3 CREBRF FDX1 FASTKD1 PAMR1 ARL6IP6 INSM1 SCCPDH HSF1 MFAP5 GMPR2 MOSPD1 PIK3C3 PIP4K2A MEF2A RPRD1A RNF217 AIF1 STARD8 DLG5 PHLPP1 DPF3 WDR91 DIS3 ZFAND5 MITF PIK3CG C15orf40 TMX3 MRC1 ITGA9 AQP1 TUBA8 CLCN5 GTF2IRD2 ATP2B1 AMOTL1 EMC3 TMEM222 SLC7A10 SEMA5A MOB3C FAM53B FRMD8 IFI30 ARHGAP45 TUBB6 ADNP MTMR3 VAV3 NLE1 NCAM1 LMF1 HOXD1 CEBPB KCTD9 NOP2 PAAF1 SLAIN2 PTCH1 DBNDD2 CELA2A NLRC5 COPB2 CASP10 FBN1 UBA2 CRIM1 LGMN GPRC5B SMAP2 TLR1 MVK FARS2 MAMLD1 TNIP1 CLDN5 PPP1CB SHROOM4 ZNF655 LMTK2 CA4 UST CILP CSTF2T MLLT11 USP9X BTC EIF1AX TMEM41B IGFBP2 F2R PPM1L ACVR1B APH1A MBD2 KATNAL1 NME6 NTAQ1 ABHD13 ITM2C MARCHF7 CD81 NCK2 CFAP298 MYH1 RAB14 EDEM2 PRDM4 ALDH3A2 PPP1R3B BBOF1 UBE2C ANGPTL1 RAD52 TXLNG ZNF582 HTRA1 RAB18 DST NSD3 TLK1 GTF3C4 EMC2 DDIT4 KERA WDFY3 FASTKD3 ALDH4A1 AZIN1 VSIR NCOA2 ACYP1 MSRB2 FBXO7 PBX1 PPP1R35 LPIN1 SULF2 GSN OPCML KLF9 ATF1 RPS29 FAM151B C1QC U2SURP MPI FMNL3 MLLT6 GUSB SLC4A7 N4BP2L1 PID1 DNAJC1 TULP4 PCBP2 ZNF713 ACKR3 MAPK1 CTNNA3 MBNL1 MEDAG SPP1 CPSF3 PALLD PPP2R2A BAG3 DNPEP GLO1 CYBA NCF2 C4BPA DCLK1 ECM1 RBMS1 NRROS GCK MGST2 CLU ZNF746 EIF3I CREB3 GOSR2 MPHOSPH9 PLPBP PRKG1 GALNT1 METTL5 FBLIM1 HMOX1 RBFOX2 CIZ1 PSMC1 CAPN6 LETM1 AIMP1 ECHDC1 ELP1 CDC42BPA PDIA3 CTH NIBAN1 LYN CPLANE1 S100A16 IFNGR1 KIT AKAP9 TXNL4A ADAMTS15 DYNLL1 GEMIN5 OPTN BACH1 NOP56 SLC1A3 ITGA1 SLC16A1 CAST CHM NUDT2 ATXN10 TCP11L2 TGFBI TSC22D3 KIF3C ZKSCAN5 LMBR1 GLUD1 CXCL14 LGALS1 CYTH1 YAP1 CD74 EIF4E3 RRM2B RBM23 ISCA1 COX11 ATP7A VEGFA NARS2 NTN4 DICER1 RNASET2 CCM2 IGIP ACTR10 XPNPEP3 MUL1 NT5DC3 AMD1 RFC3 GLRX3 ADGRL4 SRSF2 STRN CHURC1-FNTB RPP25L STAG2 DCHS1 ENTREP2 GMFG TJP2 FN1 LBR LUC7L3 MIDEAS FOXO1 LTA4H RICTOR OCA2 FAM174B ARHGAP30 DCN TTC32 PRDX1 DDX18 TNXB LMBRD1 SMUG1 BRIX1 RALB SYNC MAP1B HIPK2 BLMH SAP18 H2AC18 GNG10 IKZF4 HNRNPK SPCS3 CSE1L AXL SS18L2 PARP1 TOR3A ITGB2 HMBOX1 TYROBP CS BIVM CTNNAL1 EIF1AY B4GALT1 ST6GALNAC2 KBTBD11 BAG2 USP7 GHR CEP120 SRP19 ARHGAP18 KAT6B PAPOLB CAPN2 PTRH2 SMOX AGBL3 CDC14A SCARB2 COQ3 BMAL1 LCLAT1 YWHAH MTUS2 GNAI2 CAPN3 ZBTB4 MAPK6 DDIT4L EEA1 FXYD6 ADA EEFSEC BDH2 PDGFD PHF14 IL10RA PIK3R4 TBC1D7 TKFC SERPINE2 NPC1 TEAD1 MAP3K20 HRH1 TTN SMIM7 EYA1 PSAP ARID2 PTPN11 GRPEL1 AFAP1 RREB1 MAN2A2 EHD1 KCMF1 GATB TMSB15A ECH1 H1-10 FTL GALM CNOT8 KDM6A PIGK ARF3 RHOH LNPEP HSF2BP NEXN MEF2C SORBS1 TYW3 PAQR3 GNAQ ATP1A2 YWHAQ IGF1R HABP4 KLHL29 RPL14 COX6B1 IBA57 CYB5A IL16 PTPN21 UBE4B ANK2 TFRC C19orf38 NEK6 DYNC1I2 NUDT15 CARNS1 ELP2 C1QA PEX11A DOK1 BLOC1S2 KCNE3 TUSC3 TUBB4B SVIL H3C4 ZFYVE16 VAMP4 LRRTM3 MYBPH DDX3X NIT1 PLCL2 ACTR3 FAM162A KMT2E CKAP4 MTRF1 RGMA FAM217B UTP14A NRXN1 ARRDC2 SARNP ADAMTSL3 POLR1F CD163 SNRNP48 FOLR1 CYP51A1 DDOST LIPT1 ACBD3 EDNRB DDX46 PCM1 PROCR GZMB CAMK1D RPL23 CSNK1E OAS1 UCHL1 RND3 WIPI1 ETS1 PM20D1 SYNJ2BP PIR COL8A1 WAC UBTF TRAK1 CCDC125 MEIS1 VHLL BECN1 RFLNB TTF1 RPS25 OXCT1 RBL2 SLA PANX2 BLOC1S4 PMM2 LUC7L EIF4EBP2 JAK3 SLC50A1 MACROH2A1 PTGFRN TPR CUL1 KCNA5 HSPH1 P4HA1 MCM4 ZFP1 TENT5C PTPRJ RFC4 TANC2 MMRN2 BTBD9 PDXK SLC35A1 GAR1 BCKDHB CD300C AGTPBP1 GP1BB KCNJ2 PHKB AQP11 ATP2B2 NCOR2 APBB1IP GOPC PWP1 COX15 HNRNPH3 CD14 KIAA1671 ZNF211 NFRKB DGKE WHAMM PUM2 GPX1 AGRN ZFP62 PHYKPL DHX33 NAV1 CDH13 CCPG1 ITGA2 USP9Y TRPM7 ITM2B VCAN BZW2 PLN CLIC5 SUCLG1 NT5C2 UBE2D4 SLC39A9 LGALS3 PANX1 TFDP2 ITGA4 TSPAN7 THY1 TCF4 VDR FTH1 NUDT12 BRD8 PSEN1 HADHA PCCB LCP1 ZFHX3 AKIRIN1 THAP5 DNAJC30 OTULIN TXLNB HTRA3 SCAF11 XPO7 ABCA5 SAMHD1 ABHD4

Column: 12864_2015_2259_MOESM2_ESM.xlsx-Additional_file_2-Unnamed_1
Genes (1114): FASTKD3 EHD1 CASP10 S100A6 METTL5 SBNO1 ADGRL4 TOR3A INPP4A HOXA4 CAPN2 ARL2BP RAB3A LUC7L2 CTNNAL1 FAM13B NID1 MEIS1 NARS2 PDCD2 SMOX SARNP ST3GAL4 DDIT4 DGKD TXNIP CLIC5 NHLRC2 TRNT1 CDC16 SNX6 CPEB4 PIP4K2A APBB1IP EFHD1 ZFP1 KIAA1671 RASSF2 IL16 TJP2 FBXW2 LTA4H SLC16A1 DCN DPH5 PMM2 NARF ACBD3 PRKAB2 RAB3IP ABCC8 SH3BP5 HOXD1 CDK13 OPCML CD81 PROCR VAMP4 CD86 NLRC5 PRKRA SNTB1 RAB10 RREB1 RND3 GMPR2 PM20D1 XPO7 CCDC71L GNAI2 AQP11 EIF4E3 FCGR2B FTH1 RFLNB OVOL1 RNASET2 CIT RAB32 ADHFE1 EIF3I PLEKHA8 MEF2A TYW3 U2SURP BLMH CD74 CAPN3 UBE2B EYA1 RGS10 BRD4 HSPE1 IDE MCUB RMND5B SLC2A3 STARD8 SRPK3 MMRN2 HNRNPH3 SUN2 PCYOX1 DDX18 H1-10 PRDX4 CMYA5 TIMP2 FGL2 CILP BICC1 SGK1 NUDT2 PCM1 CTSS MTUS2 PTPN11 SLC7A10 SQOR CSNK1E PTK2 DST AKAP9 LAT2 DISP1 DICER1 AKTIP LRRC2 BTBD9 NECTIN3 MPI CHD5 SETD9 SLC25A27 CCDC175 B4GALT3 ATIC MTMR3 LMTK2 JAK3 PTGFRN DHX33 KIF1C DOK7 GHR ATF1 RGS5 RFTN1 POLR3E SIRT2 ANGPTL1 CADM1 FBXO7 ENTREP2 PPP1R35 GZMB TANC2 SH3BGRL2 ITGA1 ZMIZ1 ZNF839 CKAP4 PGM1 TUBA4A KCNJ2 TRIM32 FMNL3 VDR TRIM44 BOLA3 AFAP1 ARRDC2 PHYKPL TGFB1 FAM162A KTI12 ZIC1 ARHGAP35 ECM1 DDX3Y SERPINE2 CD300C MEDAG NISCH ANAPC13 UBTD1 JOSD1 GOLIM4 TRAK1 AIMP1 IL13RA1 COQ3 FASTKD1 ELF2 IFNGR1 EDNRB BBOF1 NAA50 IKZF4 PLN CFAP68 OTULIN ZNF275 BLOC1S4 CCL25 LYN ZNF541 HSPA2 EIF1AY RAB11FIP5 BTC PAMR1 SAMHD1 KCMF1 SLC35A1 PIGY PSME4 COX15 CYBA TGM1 KLF3 PBX1 TULP4 MARVELD1 MAP1A TLR1 CPSF6 TENT2 ARHGAP30 ARL8A H2AC18 C19orf38 VEGFA TTC32 VSIR COIL SPPL2A NIT1 FBN1 SLC16A8 SND1 CAPN6 IGF1R C4BPA BRAP MBNL1 H3C4 CIBAR1 CD34 JPH3 FDX1 KAT6B NTRK2 RPL35 ISCA1 PSMA4 PIK3R4 ZNF655 MGST2 COL4A1 RGMA DNPEP MARCHF7 SYCP2 HTRA3 H2BC5 PIK3CG BZW2 DNMT3A NDUFC1 HNRNPUL2 CSTF2T APH1A TMSB10 FRMD8 GLO1 FBXO28 TTC28 SYNGR1 EIF4G2 SCAF11 ALDH5A1 ORC4 PDIA3 HTRA1 UBE2D4 TMEM143 HNRNPK CSE1L HSF2BP FAM217B STT3A TSPAN9 LUC7L B2M B3GAT2 PSMB4 GNA12 MYOZ2 RAB2A SYNC ZNF398 DCUN1D2 CD9 UBE3A SYNJ2BP ARHGEF10L PINX1 GMFG ZNF189 MFF CALCR COPB2 DIS3 SORBS1 OCA2 KIT RNLS MICU1 HSPH1 ERBB2 YPEL5 FAM174B MRPL13 HSD11B1 ABCA5 MCC KCTD9 ISCA2 ZBTB4 SPATS2 FN1 GOSR2 CDK5RAP1 BTBD16 MRPL16 PRPS2 SLAIN2 IL10RA PPARGC1B LCP1 TRPM7 FBP2 PSAP PCK2 RPRD1A PPP1R3G SNRNP48 GPRC5B UBAC2 CTBP2 EIF4EBP3 MPHOSPH9 CELA2A UTP18 GSN AGBL3 FAM185A TMEM201 CHM BMAL1 CIZ1 TMX3 IFNGR2 RIC8A MAK16 POP4 SDCBP CERCAM ALDH2 AKAP12 STAC ARL6IP4 CCDC141 MPEG1 RAD1 S100A16 ACY1 ANXA8 PADI2 KCNK13 CXCL14 HABP4 OLA1 CLU TCF4 TNIP1 ELP2 DCHS1 TUSC3 DERL1 LIPT1 SCCPDH ANKRD42 EEA1 ZNF3 GALNS USP9Y LBR ACYP1 TUBB4B LIMS1 VCAN PTEN NANOS1 BACH1 HBS1L HERPUD1 SNAPC5 TBC1D7 SLC43A2 GNPTAB NAA20 EIF4ENIF1 PIR IVNS1ABP ATG7 RIPK2 MAN2A2 CHURC1-FNTB E2F3 STRN PLCL2 RPL14 LDLRAD2 KIF1B ACTB TSC22D3 KIF3C TMEM41B ARPC2 ATP7A DTD1 ICAM1 WNK2 PUM2 SESN1 RNF144B MINPP1 EMC2 MPND TKFC DYNLL1 ITGA6 PTRH2 MGP CD68 UTP14A ZNF577 FHIT UCHL1 ITM2C MINDY3 SMUG1 THBS4 NRROS MLLT6 COPG2 LMBRD1 TXNL4A PRKD1 ZRSR2 YWHAH MED19 TRIM24 SCYL1 ARPC1B NCAM1 IGF2 ATXN10 CA3 CARNS1 PRKAG3 RAB18 SGMS1 RFC3 LMOD1 SCARB2 SLTM COX11 ZFHX3 LNPEP SAP18 MVB12B LCLAT1 NCOR1 GPATCH2L BNIP1 EXOC8 POLR2G ENPP1 UBE2T DIAPH1 PPP2R2A NPC1 NOP2 TAX1BP1 DNAJC1 RNF170 LGALS3 VHLL ACVR1B SPCS3 IPMK MCM4 ADA CEP120 MIPEP PCCB IL18 PEX11A PIK3C3 SEMA5A SERPINF1 DYNC1I2 SNAPC1 CAMK1D RAB14 LUC7L3 PLAC8L1 NT5C2 MTARC2 IGIP NANS GCK KCNA5 USP38 XPNPEP3 FNDC1 BMP4 ZNF382 YAP1 MITF DEPTOR ACTR3 AXL SDS LPIN1 LY96 MRM2 BAG3 TLK1 WTAP SUCLG1 SELENOP PTCH1 ZFAND5 BCKDHB ZFX GSTM5 ADNP ARL6IP6 RBFOX2 CPSF3 SLCO2B1 ACKR3 BTAF1 CS TEX2 STAG2 CCND2 IGFBP1 COASY GPD1 NUDCD2 ANTXR2 PPP2R5A BAIAP2 ATP6V1C1 PCBP2 HSF2 PRKACB TAF1B DMXL1 OLFM1 DLG5 GALNT1 FBXL2 PRKN NUDT12 LAMC1 CLDN5 ACTR10 PSENEN USP9X ARK2N FMO1 HMBOX1 E2F6 SNX17 RCOR1 NCOR2 NDUFAF6 PSMC1 CLASP1 NRXN1 ITGA4 NME6 USP7 DDOST IVD LRRC17 RRM2B WDFY3 DNAJA1 AKIRIN1 GPD1L MED13L FOXO3 PHF14 RPL38 PPP2CB SERGEF FOLR1 GLIPR2 NUDT15 BCAR1 LMF1 FADD CST3 A1BG TMBIM6 JAM2 AUH GTF3C4 GATB SLC39A9 SPAST SLC35D2 MAP3K20 CYRIA EIF1AX MAST4 ADAMTS15 GRPEL1 COL14A1 RPS12 CTSW TMEM126B LONRF3 DCLK1 PPM1L PPP1CB SULF2 MYOF IFI30 MYH1 CYB5A ARL4C MMAA TUBB6 UBE4B RNF10 DGKE PAAF1 SUB1 TPM3 ECHS1 SRP19 CDC14A N4BP2L1 PPP1R3B C1QA CXCL2 VSIG4 ITGA9 USP30 NT5DC3 GRK5 NEXN CEBPB KLF11 ITGB3 GLRX5 G3BP1 PIGK TFDP2 CC2D1B TEX11 BTRC PTPRJ PANX2 ZNF582 WWP1 C15orf40 EHHADH DAB2IP CYTH1 COL8A1 NMT1 GLRX3 NCK2 QKI THY1 CLSTN1 PSEN1 SLC1A3 LAPTM5 UBE2C EGFR MAPK6 RAPH1 PHLPP1 DNASE1L1 RFC4 NCF2 NT5E CDIP1 AS3MT SPP1 BCAP31 ABLIM3 ANK2 RIOK1 MEF2C TNRC6B ARF3 TSPAN7 ARHGAP6 HCST LMO4 PHKB LGMN NQO1 MAVS ARL6IP5 HADHA RPL23 COX6B1 TMSB15A CREBBP AIF1 KLHL29 HOMER2 CYP51A1 PAPOLB GUCY1A1 TENT5C TXLNG EIF2S3 KLF9 FNTA LGALS1 WDR91 BCAT1 ZFP62 ZNF250 RHOH PTPN3 CPLANE1 MACROH2A1 LRRTM3 TMEM47 PPP3CA NTAQ1 FUNDC2 KIAA1143 EEFSEC P4HA1 MAPRE3 CBR1 AQP1 CHCHD3 SLA ECH1 TACC2 MICU3 ARRB2 QNG1 NAV1 YWHAQ GNG10 DHRS7 MYBPH SHROOM4 TUBA8 KCNE3 CNOT8 FARS2 AMD1 WHAMM TXLNB CDH13 KDM6A CCAR1 SLC9A6 CCDC93 RAD52 GTF2IRD2 C1QC ABHD4 BLOC1S2 ETS1 DBNDD2 ZNF713 PLEKHA3 CCM2 CLN5 ZNF148 ATP2B1 ECHDC1 PRRC2B CAST TTN TEAD1 METTL8 ZBTB16 PRKG1 EBNA1BP2 PRDX1 MPZL1 LETM1 TNXB FPGT RPS6KA1 CASKIN2 AZIN1 NFRKB THBS2 TTC4 NEK6 ITM2B KBTBD11 ECI2 RPL9 NPR3 PCIF1 CD2BP2 MAP4 ST7L HMOX1 MSRB2 HECA DOK1 TMEM222 MCPH1 JMJD6 CD302 RALGAPA2 RFESD WDR36 THRA MAT2B AGTPBP1 B4GALT1 ME1 IL17RC SPINDOC NLE1 DUS2 ADAMTS8 MTHFR PANX1 MBD2 RAPGEF2 ZNF746 PDXK MACF1 RNF217 MVK FBLIM1 EFR3A CD48 COXFA4 CFAP298 ARID2 GLUD1 ZKSCAN5 VGLL2 LSM6 FCER1G GNAQ OAS1 IBA57 NCOA2 ZC3H3 ZXDC AMZ2 S100A11 DHX36 ATP1A2 PAQR3 HSPD1 FAS BABAM2 CALM1 MLLT11 FERRY3 PDK3 PLPBP SEC24D ATL2 GAR1 ZNF629 UBA2 NCF4 CLCN5 LAMA2 CNN2 RBM6 KLHDC2 ADCK5 CCPG1 CLP1 LCMT1 NOP56 SFXN4 MRPL35 SMIM14 SPART EPB41L1 MAPK1 IGFBP2 GALM DBN1 ELP1 SAR1B CYTH4 ITGA2 UBTF BRK1 VBP1 CLIC2 CREB3 DNM2 CAMLG ACSL4 PSMC2 MUL1 VAV2 EMC3 RXYLT1 TPR RPP25L WDFY1 RASGEF1B CTNNA3 PLEKHO2 FNTB SVIL DDX46 TGFBI ZNF212 LMBR1 CD14 ECD BLCAP BAG2 AMIGO2 COMP ACADSB DDX3X CRIM1 MOSPD1 KATNAL1 CYBB SLC50A1 FKBP4 C5AR1 NR3C1 GUSB BACC1 RPS25 SLC39A7 OPTN RPL15 TGFBRAP1 BRCC3 CCDC125 RNGTT RBMS1 MFAP5 MAGED2 DPF3 TYROBP ARHGAP18 ETF1 PPP6R3 RPS29 DDIT4L MYBPHL SPARCL1 YPEL2 VAV3 EXOC4 ZNF45 SLC35B4 HRH1 AAK1 FOXO1 CDC42BPA MPC2 MIDEAS PID1 CA4 PWP1 DUSP26 MSRA ZNF211 PRDM4 ADPRHL1 NIBAN1 ALDH4A1 PRDX6 TMSB4X HSD17B4 RABEP1 ZFYVE16 SLC4A7 WIPI1 ASXL2 ALDH3A2 PARD3 SS18L2 DNAJC30 SAMD4A ABI3BP PHF20L1 PAPOLA GPX1 FBXO3 RBL2 MOB3C NSD3 HIPK2 GLE1 KRT10 PURG C8orf76 RALB TTC14 NABP1 POLR1F CPNE2 BDH2 ACP1 AGRN AMOTL1 EIF4EBP2 MAP2K7 TFRC UST SLC13A4 HSF1 NSD1 MTRF1 ADAMTSL3 MMAB GEMIN5 YPEL1 ARHGAP45 ATP2B2 RUFY3 FAM151B PTPN21 ITGB2 MARCHF5 TTF1 THAP5 SLC60A2 KERA SRSF2 DNM1L CCNG2 UBE2G1 GOPC FAM174C MRC1 COX19 SMAP2 CTH ABHD13 PARP1 FAM53B ZEB1 OXCT1 CDC5L ZNF622 BECN1 F2R BIVM KMT2E EDEM2 CUL1 FTL INSM1 UNC50 TIGD4 ST6GALNAC2 SH3YL1 PDGFD MARCKS NTN4 THNSL2 WAC RICTOR PALLD CREBRF BRIX1 NCKAP1L FXYD6 MAMLD1 RBM23 MAP1B PMM1 EIF2B3 BRD8 CD163 GP1BB CALCOCO2 ADGRL2 SMIM7 AKR7A2 TCP11L2

Column: 12864_2015_2259_MOESM2_ESM.xlsx-Additional_file_2-Unnamed_13
Genes (867): GLO1 WHAMM CHURC1-FNTB PCIF1 TRIM24 UNC50 YWHAQ ANK2 RPS6KA1 SS18L2 CPEB4 ECHDC1 MBNL1 RFC3 DIS3 POLR2G RRM2B TEAD1 AKAP12 UBE2C LPIN1 STAG2 MACROH2A1 FTH1 OXCT1 BTG1 PRSS12 YPEL1 MEST CREBRF WDR36 PDAP1 YPEL5 SLC50A1 PDGFD ZBTB16 PAPOLA ITGA4 DNAJA1 B2M SEMA5A SLC7A10 TBC1D7 ZFAND5 ANGPTL1 CEP120 BRCC3 INPP4B TUBA4A HTRA3 SUN2 WDFY1 CCAR1 LMTK2 AZIN1 PAAF1 ZNF382 RAB2A HBS1L CAMK1D THNSL2 DOK1 POMT1 TGFB1 ATG7 GCK HSF1 ZNF655 DEPTOR CD34 EDEM2 IGF2BP2 DHX36 RAB3GAP1 CS NECTIN3 NUDT15 MPND NAA20 TUSC3 ITGA6 TNIP1 ARL6IP5 TXLNB LDLRAD2 TMEM47 HSF2 ADHFE1 GUCY1A1 RAB14 ADA ZIC4 OPTN ZNF629 ARL4C POP4 ACTR3 TACC3 ETS1 RHOA HOMER2 EFR3A FBXO3 AQP11 RGS10 KIF1B DUSP26 CASP9 EMC3 PALLD BNIP1 GPD1 PTPRJ ZNF275 CHCHD3 ADAMTS15 BMP4 DOK7 PRDX6 FERRY3 ADPRHL1 IDH3B FBXO7 TMEM143 MAPK1 KBTBD11 ARHGEF10L SFXN4 ZFP1 COPB2 NR1D1 QKI SPPL2A ADSL MAMLD1 KRAS PMM2 IVD CD302 SUCLG1 ELL3 EFHD1 MLLT11 PPP1CB NUDCD2 S100A16 PYURF OBSL1 FUNDC2 OXNAD1 TLK1 NSD3 CDKL3 ITM2C SMOX CERCAM ANTXR2 UCHL1 OVOL1 ACTB CAPN3 SLC13A4 ACP1 SLC35B4 CD48 MSRB2 C1QC EIF3I TOR3A GOLIM4 ABHD4 THAP5 PRDX4 KRT10 ASXL2 PSMB4 MGP ELP1 BRD4 YAP1 UBE2T LUC7L2 DDX3X KCTD12 IL17RC AIMP1 PWP1 ALDH5A1 PSENEN TOP2A SNRNP48 BRK1 PLEKHA8 DLG5 PRKG1 G3BP1 ZNF45 KCMF1 SNTB1 PUM2 GPR37L1 RBMS1 FAM174B MYBPHL CSTF2T PTGFRN SPP1 RCOR1 NT5E HSPE1 NMT1 LMF1 FKBP4 DUS2 RNF217 MEDAG B4GALT5 MED13L PPP2CB DICER1 SAP18 CD2BP2 LY96 MYBPH GNG10 TMED1 BTBD10 MFAP5 TXNIP ZNF189 KIF1C CILP CLDN5 PTCH1 VDR CXCL14 PPP2R5A CYBB DGKE PRDM4 EIF4G2 MEF2A NANS CHD5 MSRA MICU3 SLAIN2 FADD DUSP29 VGLL2 IDE TRNT1 PRKD1 TBC1D5 NCOR1 PLN CDC14A CCDC141 CFAP298 RNF170 UTP18 MUL1 ADGRL2 SH3BP5 ITGB3 NIBAN1 RASSF2 MINDY3 EHHADH POP5 WDR91 TJP2 PTRH2 EEA1 RPP25L GNA12 KLHDC2 SPARCL1 DNPEP NIT1 DRC1 ANGEL2 IL10RA TFRC SERPINE2 BAIAP2 CEBPB RIPK2 RRP36 RAPH1 GHR PLAC8L1 FAS CDK5RAP1 DTD1 CA3 ARID2 SLC16A8 NEK6 CLIC2 MARCHF5 ZNF541 TMX3 RPL38 C15orf40 UBE2G1 TSC22D3 NISCH FBLIM1 E2F3 PTPN21 RBFOX2 NUDT2 FAM174C PPP6R3 DMD USP30 U2SURP LRRC4 CREB3 GP1BB GLRX5 GHRHR S100A11 NCAM1 HIPK2 ECD TENT2 FBP2 TRIM32 KCNE3 MOB3C WWP1 ACYP1 IGIP HECA METTL21A CRIM1 B4GALT1 NSFL1C AK3 PTEN BAG2 TTF1 IFI30 DMXL1 NNAT FMO1 OTULIN MPC2 FBN1 ENPP1 PCK2 ARK2N SLC9A6 BACH1 SRGAP2 NTAQ1 CHRNB1 DCN AAR2 ABHD13 MVK NABP1 ADAMTS8 NDUFAF6 VCAN CCNG2 ISCA1 C19orf38 SAR1B ZXDC NEB STRN PRCP ANAPC13 ATL2 LAPTM5 PLXNA2 RNF32 ACP6 KLF9 SETD9 GUSB ZFHX3 GPRC5B IL16 LNPEP GEMIN5 F2R PINX1 ANXA8 AGBL3 GPD1L TAF1B BTBD16 PHYKPL KIAA1143 GTF3C4 ZKSCAN5 CDK13 MPEG1 ENTREP2 UBE2D4 RIC8A LUC7L3 CKAP4 CD86 MAP4 BCAP31 VHLL CLU NR3C1 PPP2R2A PRKRA RPS25 HSF2BP SLC35A1 TXNL4A MAK16 COL8A1 TYROBP ELP2 STAC CPSF6 PADI2 GALM PRPS2 DNAJC30 SRP19 DYNLL1 STARD8 ARPC2 CNN2 RAB32 TKFC MMAA PEX11A ARL6IP6 PLEKHA3 ARRB2 LAMTOR3 WIPI1 NLE1 ACADSB PDK3 PIK3CG SAMHD1 CCDC93 DNMT3A TAX1BP1 MOSPD1 ARHGAP30 ATIC BTRC ARHGAP20 LAT2 FN1 CREBBP CLN5 KATNAL1 SEC13 DDX3Y C4BPA RFESD LETM1 FRMD8 SMIM14 PIK3C3 MAP2K1 ORC4 CSNK1E SRSF2 CFAP68 E2F6 RUFY3 TINF2 UBA2 ZNF622 NHLRC2 BOLA3 COIL TMSB4X SGMS1 ALDH4A1 DDX18 CCDC90B KAT6B EPHX3 H1-10 OLA1 HTRA1 ARL2BP KCNK13 BECN1 QNG1 RXYLT1 SBNO1 TSPAN9 C5AR1 ATP6V1C1 CADM1 EIF4EBP3 TRMO SYNGR1 EIF2S3 KMT2E BRIX1 CST3 COX6B1 TTC28 SNAPC1 H2BC5 SERGEF ADAMTSL3 HNRNPH3 NT5C2 IGF1R HRH1 VSIR FAM162A ZNF250 TRAK1 MCM4 KTI12 TTC4 TTC14 FAM204A ZFP69B EIF1AX MRPL13 PSME4 MAP3K12 TACC2 PURG ARHGAP6 LUC7L NTN4 MARCHF7 TTC32 DPH5 FCER1G BLOC1S2 FKBP11 MTUS2 ATP7A ANKRD42 CYTH4 SARNP TPR CAST BRD8 PAMR1 MEF2C THBS2 SYNC MTMR3 UBE3A ERAP1 MTARC2 BCAR1 PPP1R3G KDM6A IL13RA1 FAM13B PM20D1 TUBB4B RNF144B CD9 UBAC2 CCL25 FAM185A CYTH1 CTSS NCK2 SH3BGRL2 METTL5 MRPS27 ITM2B FPGT BTC VAMP4 TMSB15A RAB3A MMAB LAMC1 POLR3E RGS5 FOXO3 CASP10 CPB2 RGMA PDE6A RBM6 MITF MIMS2 ITSN2 NME6 EDNRB PIP4K2A HOXD1 DCHS1 TENT5C SCARB2 ACSL4 PSAP HSPD1 RPRD1A UBP1 CD300C SIRT2 NDUFC1 GRK5 CALM1 P4HA1 MMACHC COX15 MED19 AMIGO2 HOXA4 IFNGR1 PIR MCUB HABP4 ERBB2 TLR1 PPP1R3B FAM151B DBNDD2 KLF3 TMSB10 ARL6IP4 NARS2 CD14 ZNF398 ITGB2 MPI ECHS1 ME1 PLPBP SRPK3 FBXO28 CCDC71L VAV2 CUL1 USP38 SCAF11 GALNT1 MRPL9 CLIC5 SMUG1 SVIL PVALB FASTKD3 HEYL CIZ1 GOPC BTAF1 ZNF212 SPINDOC MPHOSPH9 ADNP CTSW ZNF582 BLOC1S4 IL18 HCST EHD1 SGK1 UBTD1 ST6GALNAC2 LGALS3 ALDH3A2 PHLPP1 HSD17B4 DYNLL2 SLC60A2 DST PLEKHO2 FGL2 POLR1F LIMS1 RPL35 YWHAH LTA4H RPL14 AP1S2 DDIT4L BTBD9 CYP51A1 DDX46 TPM3 MRPL16 TXLNG PHF2 PCYOX1 DAB2IP KIRREL3 EXOC1 TEX2 LGALS1 COXFA4 TANC2 USP9Y MAN2A2 ETF1 NNMT KIT RIOK1 LONRF3 PCCB MTRF1 CNOT8 GLE1 STT3A CALCR NRROS LRRTM3 TGFBRAP1 THY1 LMBRD1 LYN UROD NCF2 BZW2 MAPRE3 SLCO2B1 PPP3CA RFLNB GLRX3 LNX1 CLCN5 SCCPDH FASTKD1 CCND2 COX19 IBA57 MARVELD1 SLC16A1 IGFBP1 CCDC175 RHOH PSMA4 DEFB1 EMC2 ACVR1B OLFM1 C1QA FOXO1 PAPOLB WAC SNX17 TRPM7 DYNC1I2 LSM6 VBP1 SPCS3 CYB5A SMIM19 PAQR3 LCLAT1 FAM217B CFI JAK3 SORBS1 PRKAB2 BIVM CSE1L ECI2 AAK1 BCAT1 PIK3R4 EIF4EBP2 BAG3 B4GALT3 LMO4 NANOS1 SLC4A7 ABCC8 SLC25A27 CLP1 PANX1 MAFB CHM MTHFR AS3MT MARCKS JPH3 ST7L SLC43A2 EIF4ENIF1 DHRS7 PTPN11 CA4 PROCR RAD1 DDOST MICU1 PANX2 TMEM126B CTNNA3 NARF ABLIM3 ARRDC2 HSPH1 A1BG WTAP CAPN6 SELENOP SYNJ2BP TGM1 ZBTB4 B3GAT2 NR4A3 PSEN1 TYW3 RND3 SMIM7 SDCBP FNDC1 NQO1 PARP1 ITGA2 RICTOR NUDT12 HMBOX1 FCGR2B COL4A1 AMOTL1 MYH1 IPO9 ZNF148 TUBB6 SPATS2 ATP2B1 BBOF1 METTL8 FTL RMND5B EIF4E3 XPO7 NAA50 ADCK5 ALDH2 JMJD6 AMZ2 CD68 SCYL1 ICAM1 ZNF839 CYRIA GZMB MAP2K7 RASGEF1B NOP2 CCM2 PPM1L PTPN3 GPATCH2L KCNA5 CDIP1 NEXN MINPP1 PSMC1 MRPL35 ZNF35 INSM1
